Paper: PMC9605789
Source: Rummagene, which extracts columns of genes from supplementary tables. Genes are given as human symbols even where the study used another organism, and not in the table's order.

Column: mmc1.xlsx-Hoja_1-Unnamed_0
Caption: Supplementary data 1
Genes (25): ATRN CMC1 DAG1 DLG1 ERBB2 ITGB1 JAM3 KIF14 L1CAM LGI4 LPAR1 MAG MAPK8IP3 MARK2 MTOR MYRF NAB2 OLIG2 PARD3 RNF10 SCN2A SCN3A SCN8A TENM4 TSC1
